Paper: PMC11061602
Source: Rummagene, which extracts columns of genes from supplementary tables. Genes are given as human symbols even where the study used another organism, and not in the table's order.

Column: ccr-23-0372_supplemental_figure_5_suppsf5.pdf-1-Gene
Genes (6): ADGRL4 DNASE1L3 DPYSL3 HSPG2 MAMDC2 PLEKHG4B

Column: ccr-23-0372_supplemental_table_1_suppst1.xlsx-Suppl_Table_1-Supplemental_Table_1_Mi-Oncoseq_gene_list
Genes (40): ABCA1 ABCB1 ABCB11 ABCB4 ABCC1 ABCC2 ABCG1 ABCG2 ABI1 ABL1 ABL2 ACE ACSL6 ACTA2 ACTC1 ACVR1 ACVR1B ACVR2A ACVR2B ADAM17 ADAMTS20 ADRB1 ADRB2 AFF1 AFF2 AFF3 AHR AIP AJUBA AKAP9 AKT1 AKT2 AKT3 ALK ALKBH6 ALOX12B ALOX5 AMER1 APC LMTK1

Column: ccr-23-0372_supplemental_table_1_suppst1.xlsx-Suppl_Table_1-Unnamed_1
Genes (40): APEX1 APH1A APOA1 APOB AR ARAF AREG ARFRP1 ARHGAP10 ARHGAP26 ARHGAP35 ARID1A ARID1B ARID2 ARID5B ARNT ARNT2 ARPC1A ARPC1B ARTN ARX ASCL1 ASCL2 ASCL3 ASCL4 ASCL5 ASH1L ASH2L ASPSCR1 ASXL1 ASXL2 ASXL3 ATAD2 ATAD2B ATF1 ATM ATR ATRX AURKA AURKB

Column: ccr-23-0372_supplemental_table_1_suppst1.xlsx-Suppl_Table_1-Unnamed_2
Genes (40): ADGRB3 AURKC AXIN1 AXIN2 AXL B2M BABAM1 BACH1 BACH2 BAG4 BAP1 BARD1 BAX BAZ1A BAZ1B BAZ2A BAZ2B BBC3 BCAR3 BCL10 BCL11A BCL11B BCL2 BCL2A1 BCL2L1 BCL2L11 BCL2L2 BCL3 BCL6 BCL7A BCL9 BCLAF1 BCOR BCORL1 BCR BDNF BID BIRC2 BIRC3 BIRC5

Column: ccr-23-0372_supplemental_table_1_suppst1.xlsx-Suppl_Table_1-Unnamed_3
Genes (39): BLK BLM BLNK BMI1 BMPR1A BMPR1B BMX BPTF BRAF BRCA1 BRCA2 BRD1 BRD2 BRD3 BRD4 BRD7 BRD8 BRD9 BRDT BRIP1 BRPF1 BRPF3 BRWD1 BRWD3 BTC BTG1 BTG2 BTG3 BTK BTRC BUB1 BUB1B BUB3 CACNA1C CACNA1S CACNB2 CADM2 CALR EMSY

Column: ccr-23-0372_supplemental_table_1_suppst1.xlsx-Suppl_Table_1-Unnamed_4
Genes (37): CAMTA1 CAPRIN2 CARD10 CARD11 CARD6 CARD8 CARM1 CASP8 CBFA2T2 CBFB CBL CBLB CBLC CBX1 CBX2 CBX3 CBX4 CBX5 CBX6 CBX7 CBX8 CCDC6 CCNB3 CCND1 CCND2 CCND3 CCNE1 CCNE2 CCNL1 CD1D CD22 CD274 CD276 CD28 CD40 CD44 CD70

Column: ccr-23-0372_supplemental_table_1_suppst1.xlsx-Suppl_Table_1-Unnamed_5
Genes (40): CD79A CD79B CD80 CD86 CDC14A CDC20 CDC25A CDC25B CDC25C CDC42 CDC6 CDC73 CDH1 CDH10 CDH11 CDH2 CDH20 CDH3 CDH5 CDH7 CDK1 CDK10 CDK11A CDK11B CDK12 CDK13 CDK14 CDK15 CDK16 CDK17 CDK18 CDK19 CDK2 CDK20 CDK3 CDK4 CDK5 CDK6 CDK7 CDK8

Column: ccr-23-0372_supplemental_table_1_suppst1.xlsx-Suppl_Table_1-Unnamed_6
Genes (40): CDK9 CDKN1A CDKN1B CDKN1C CDKN2A CDKN2B CDKN2C CDKN3 CDX1 CDX2 CEBPA CEBPB CEBPD CEBPE CEBPG CEBPZ CECR2 CENPE CES1 CES2 CHD1 CHD1L CHD2 CHD3 CHD4 CHD5 CHD6 CHD7 CHD9 CHEK1 CHEK2 CHIC1 CHIC2 CHUK CIC CIITA CKS1B CKS2 CLIP1 CMPK1

Column: ccr-23-0372_supplemental_table_1_suppst1.xlsx-Suppl_Table_1-Unnamed_7
Genes (40): CNKSR1 CNOT3 CNTFR COL3A1 COMT COPS3 CRBN CREB1 CREB3L1 CREB3L2 CREB3L4 CREBBP CREM CRHR1 CRK CRKL CRLF2 CRTC1 CRTC2 CRTC3 CSF1 CSF1R CSF2RA CSF2RB CSF3R CSK CSNK1D CSNK1E CTCF CTCFL CTLA4 CTNNA1 CTNNA2 CTNNA3 CTNNB1 CTNND1 CTSD CTSL CTSS CUL3

Column: ccr-23-0372_supplemental_table_1_suppst1.xlsx-Suppl_Table_1-Unnamed_8
Genes (40): CUL4A CUL4B CUX1 CYLD CYP17A1 CYP1A2 CYP21A2 CYP2A6 CYP2B6 CYP2C19 CYP2C8 CYP2C9 CYP2D6 CYP2J2 CYP2R1 CYP3A4 CYP3A5 CYP4F2 DACH1 DACH2 DAXX DBH DCC DCUN1D1 DCUN1D2 DDB2 DDIT3 DDR1 DDR2 DDX3X DDX5 DDX6 DEK DHFR DHH DIAPH1 DIAPH2 DIAPH3 DICER1 DIRAS3

Column: ccr-23-0372_supplemental_table_1_suppst1.xlsx-Suppl_Table_1-Unnamed_9
Genes (40): DIS3 DKC1 DMXL1 DNM2 DNMT1 DNMT3A DNMT3B DNMT3L DOCK2 DOT1L DPYD DRD1 DRD2 DSC2 DSG2 DSP DUSP22 DVL1 DVL2 DVL3 DYRK2 E2F1 E2F3 E2F5 E2F6 E2F7 EBF1 ECT2L EED EGF EGFR EGR1 EGR2 EHF EHMT1 EHMT2 EIF1AX ELANE ELF1 ELF2

Column: ccr-23-0372_supplemental_table_1_suppst1.xlsx-Suppl_Table_1-Unnamed_10
Genes (40): ELF3 ELF4 ELF5 ELK1 ELK3 ELK4 ELP3 EML4 EP300 EPCAM EPGN EPHA1 EPHA2 EPHA3 EPHA4 EPHA5 EPHA6 EPHA7 EPHA8 EPHB1 EPHB2 EPHB3 EPHB4 EPHB6 EPOR ERBB2 ERBB3 ERBB4 ERCC1 ERCC2 ERCC3 ERCC4 ERCC5 EREG ERF ERG ESCO1 ESCO2 ESPL1 ESR1

Column: ccr-23-0372_supplemental_table_1_suppst1.xlsx-Suppl_Table_1-Unnamed_11
Genes (40): ABRAXAS1 ESR2 ESRRA ETS1 ETS2 ETV1 ETV2 ETV3 ETV3L ETV4 ETV5 ETV6 ETV7 EWSR1 EXT1 EXT2 EXTL1 EZH1 EZH2 FADD FANCA FANCB FANCC FANCD2 FANCE FANCF FANCG FANCI FANCL FANCM FAS FASLG FAT1 FAT2 FAT3 FAT4 FBN1 FBXO11 FBXO8 TENT5C

Column: ccr-23-0372_supplemental_table_1_suppst1.xlsx-Suppl_Table_1-Unnamed_12
Genes (40): FBXW11 FBXW7 FEN1 FER FES FEV FGF1 FGF10 FGF11 FGF12 FGF13 FGF14 FGF16 FGF17 FGF18 FGF19 FGF2 FGF20 FGF21 FGF22 FGF23 FGF3 FGF4 FGF5 FGF6 FGF7 FGF8 FGF9 FGFR1 FGFR2 FGFR3 FGFR4 FGR FH FHIT FKBP10 FKBP5 FKBP9 FLCN VEGFD

Column: ccr-23-0372_supplemental_table_1_suppst1.xlsx-Suppl_Table_1-Unnamed_13
Genes (39): FLG FLI1 FLT1 FLT3 FLT3LG FLT4 FOLH1 FOS FOSB FOSL1 FOSL2 FOXA1 FOXA3 FOXG1 FOXL1 FOXL2 FOXM1 FOXN3 FOXO1 FOXO3 FOXO4 FOXP1 FOXP2 FOXP3 FOXP4 FOXQ1 FRK FRS2 FRS3 FSHR FUBP1 FUS FYN FZR1 G6PC3 G6PD GAB1 GAB2 GABPA

Column: ccr-23-0372_supplemental_table_1_suppst1.xlsx-Suppl_Table_1-Unnamed_14
Genes (40): ADGRA2 GALNT12 GATA1 GATA2 GATA3 GATA5 GATA6 GDNF GFI1 GFI1B GFRA4 GGCX GHR GID4 GLA GLCCI1 GLI1 GLI2 GLI3 GLIS1 GLIS2 GLIS3 GNA11 GNA13 GNAQ GNAS GNRHR GOT1 GPC3 GPC5 GPS2 GRB10 GRB2 GRB7 GREM1 GRIN2A GRK4 GRK5 GRM3 GRM8

Column: ccr-23-0372_supplemental_table_1_suppst1.xlsx-Suppl_Table_1-Unnamed_15
Genes (40): GSK3A GSK3B GSTT1 GTPBP4 GUCY1A2 H1-4 H3-3A H3C2 H4C5 HAX1 HBEGF HCK HDAC1 HDAC10 HDAC11 HDAC2 HDAC3 HDAC4 HDAC5 HDAC6 HDAC7 HDAC8 HDAC9 HDGF HDGFL3 HELLS HES1 HES2 HES4 HEY1 HEY2 HGF HIF1A HIF1AN HLA-A HLA-B HLF HLTF HMGA1 HMGA2

Column: ccr-23-0372_supplemental_table_1_suppst1.xlsx-Suppl_Table_1-Unnamed_16
Genes (40): CILK1 HMGCR HNF1A HNF1B HNRNPA3 HOXA10 HOXA11 HOXA13 HOXA3 HOXA9 HOXB13 HOXB3 HOXC10 HOXC11 HOXC13 HOXD10 HOXD11 HOXD13 HOXD3 HOXD4 HR HRAS HSD11B2 HSD3B1 HSP90AA1 HSP90AB1 HSPBAP1 HTR1A HTR2A ICOS ICOSLG ID1 ID2 ID3 ID4 IDH1 IDH2 IFNLR1 IGF1 IGF1R

Column: ccr-23-0372_supplemental_table_1_suppst1.xlsx-Suppl_Table_1-Unnamed_17
Genes (40): ELP1 IGF2 IGF2R IHH IKBIP IKBKB IKBKE IKZF1 IKZF2 IKZF3 IL10RA IL10RB IL11RA IL12RB1 IL12RB2 IL13RA1 IL15RA IL17RA IL17RB IL17RC IL18R1 IL18RAP IL1R1 IL1R2 IL1RAP IL20RA IL20RB IL21R IL22RA1 IL22RA2 IL23R IL2RA IL2RB IL2RG IL3 IL3RA IL4R IL5RA IL6R IL6ST

Column: ccr-23-0372_supplemental_table_1_suppst1.xlsx-Suppl_Table_1-Unnamed_18
Genes (40): IL7R IL9R ING1 ING4 INHBA INPP4B INSR INSRR INTS12 IQGAP1 IQGAP2 IQGAP3 IRAK1 IRF4 IRF5 IRF6 IRS1 IRS2 IRS4 ITK ITPKB JADE1 JAK1 JAK2 JAK3 JARID2 JAZF1 JMJD1C JMJD4 JMJD6 JMJD7 JMJD8 JUN JUNB JUND JUP KAT2A KAT2B KAT5 KAT6A

Column: ccr-23-0372_supplemental_table_1_suppst1.xlsx-Suppl_Table_1-Unnamed_19
Genes (39): KAT6B KAT7 KAT8 KCNH2 KCNJ5 KCNQ1 KDM1A KDM1B KDM2A KDM2B KDM3A KDM3B KDM4A KDM4B KDM4C KDM4D KDM5A KDM5B KDM5C KDM5D KDM6A KDM6B KDM7A KDM8 KDR KDSR KEAP1 KEL KHSRP KIF1B KIT KITLG KLF12 KLF4 KLF5 KLF6 KLF8 KMT2B KMT2E

Column: ccr-23-0372_supplemental_table_1_suppst1.xlsx-Suppl_Table_1-Unnamed_20
Genes (40): ADGRL2 ADGRL3 KRAS LATS1 LATS2 LCK LDB1 LDLR LEF1 LEPR LGR4 LGR5 LGR6 LHCGR LIFR LMNA LMO1 LMO2 LMO7 LMTK2 LMTK3 LPP LRP1B LRP5 LRP6 LRRK2 LSM1 LTK LYL1 LYN LZTR1 MAD1L1 MAD2L1 MAD2L2 MAF MAFB MAGED1 MAGI2 MAK MALT1

Column: ccr-23-0372_supplemental_table_1_suppst1.xlsx-Suppl_Table_1-Unnamed_21
Genes (40): MAML1 MAML2 MAML3 MAMLD1 MAOA MAP2K1 MAP2K2 MAP2K3 MAP2K4 MAP2K5 MAP2K6 MAP2K7 MAP3K1 MAP3K10 MAP3K11 MAP3K12 MAP3K13 MAP3K14 MAP3K15 MAP3K19 MAP3K2 MAP3K3 MAP3K4 MAP3K5 MAP3K6 MAP3K7 MAP3K8 MAP3K9 MAP4 MAP4K1 MAP4K2 MAP4K3 MAP4K4 MAP4K5 MAPK1 MAPK10 MAPK11 MAPK12 MAPK13 MAPK14

Column: ccr-23-0372_supplemental_table_1_suppst1.xlsx-Suppl_Table_1-Unnamed_22
Genes (39): MAPK15 MAPK3 MAPK4 MAPK6 MAPK7 MAPK8 MAPK9 MARCHF1 MAST1 MAST2 MATK MAU2 MAX MBD1 MBD3 MC1R MCL1 MCPH1 MDM2 MDM4 MECOM MED12 MED12L MED29 MEF2B MEN1 MERTK MET MGA MGMT MID1 MINK1 MIPOL1 MITF MLF1 MLH1 MLH3 MRTFA MRTFB

Column: ccr-23-0372_supplemental_table_1_suppst1.xlsx-Suppl_Table_1-Unnamed_23
Genes (38): KMT2A KMT2C MLLT1 MLLT10 MLLT11 MLLT3 MLST8 MN1 MNX1 MOB1A MOB1B MOS MPG MPL MRE11 MSH2 MSH3 MSH4 MSH6 MSI2 MST1 MST1R MTAP MTCP1 MTDH MTOR MUSK MUTYH MXD1 MYB MYBL1 MYBL2 MYBPC3 MYC MYCL MYCN MYD88 MYH11

Column: ccr-23-0372_supplemental_table_1_suppst1.xlsx-Suppl_Table_1-Unnamed_24
Genes (38): MYH7 MYL2 MYL3 MYLK MYOD1 NAB1 NAB2 NAT2 NBN NCK1 NCK2 NCOA1 NCOA2 NCOA3 NCOA4 NCOR1 NCOR2 NCSTN NDRG1 NEK1 NEK10 NEK11 NEK2 NEK3 NEK4 NEK5 NEK6 NEK7 NEK8 NEK9 NF1 NF2 NFATC2 NFATC3 NFATC4 NFE2L2 NFIB NFIC

Column: ccr-23-0372_supplemental_table_1_suppst1.xlsx-Suppl_Table_1-Unnamed_25
Genes (38): NFIX NFKB1 NFKB2 NFKBIA NFKBIB NFKBID NFKBIE NFKBIZ NGF NHP2 NIPBL NKX2-1 NKX2-3 NKX2-4 NKX2-5 NKX2-6 NKX2-8 NKX3-1 NKX3-2 NLRP1 NOD2 NONO NOP10 NOTCH1 NOTCH2 NOTCH3 NOTCH4 NPM1 NPPB NPR1 NQO1 NR0B1 NR3C1 NR3C2 NR4A1 NR4A2 NR4A3 NRAS

Column: ccr-23-0372_supplemental_table_1_suppst1.xlsx-Suppl_Table_1-Unnamed_26
Genes (39): NRG1 NRG2 NRG3 NRG4 NRIP1 NRTN NSD1 NT5C2 NTF3 NTF4 NTRK1 NTRK2 NTRK3 NUMB NUMBL NUP214 NUP93 NUP98 NUTM1 NUTM2A NUTM2B NUTM2F NUTM2G ODC1 OLIG2 OSMR PAK1 PAK3 PAK4 PAK5 PAK6 PALB2 PALLD PARP1 PARP2 PARP4 PATZ1 PRKN TENM2

Column: ccr-23-0372_supplemental_table_1_suppst1.xlsx-Suppl_Table_1-Unnamed_27
Genes (38): PAX2 PAX3 PAX4 PAX5 PAX6 PAX7 PAX8 PAX9 PAXIP1 PBRM1 PBX1 PBX3 PBX4 PCBP1 PCSK9 PDCD1 PDCD1LG2 PDGFA PDGFB PDGFC PDGFD PDGFRA PDGFRB PDK1 PDPK1 PDS5A PDS5B PEAR1 PEG3 PERP PGF PGR PHB1 PHF1 PHF2 PHF6 PHF8 PHIP

Column: ccr-23-0372_supplemental_table_1_suppst1.xlsx-Suppl_Table_1-Unnamed_28
Genes (39): PHLPP1 PHLPP2 PHOX2A PHOX2B PICALM PIK3C2A PIK3C2B PIK3C2G PIK3C3 PIK3CA PIK3CD PIK3CG PIK3R1 PIK3R2 PIK3R3 PIK3R4 PIM1 PIM2 PIM3 PKHD1 PKP2 PLA2G2A PLAG1 PLAGL1 PLAGL2 PLCG1 PLCG2 PLK1 PLK2 PLK3 PLK4 PMAIP1 PML PMS1 PMS2 PNRC1 POLD1 POLE POR

Column: ccr-23-0372_supplemental_table_1_suppst1.xlsx-Suppl_Table_1-Unnamed_29
Genes (39): POT1 POU2AF1 POU2F2 POU5F1 POU5F2 POU6F1 POU6F2 PPARA PPARD PPARG PPFIA1 PPM1D PPP1R1C PPP2R1A PPP2R1B PPP2R2B PPP6C PRCC PRDM1 PRDM10 PRDM11 PRDM12 PRDM13 PRDM14 PRDM15 PRDM16 PRDM2 PRDM4 PRDM5 PRDM6 PRDM7 PRDM8 PRDM9 PREX2 PRF1 PRKACA PRKACB PRKAG2 PRKAR1A

Column: ccr-23-0372_supplemental_table_1_suppst1.xlsx-Suppl_Table_1-Unnamed_30
Genes (40): PRKAR1B PRKCI PRKD1 PRKDC PRLR PRMT1 PRMT2 PRMT3 PRMT5 PRMT6 PRMT7 PRMT8 PRPF40B PRPF6 PRRX1 PRRX2 PRSS1 PRSS3 PRSS8 PSEN1 PSEN2 PSENEN PSIP1 PSPN PTCH1 PTCH2 PTEN PTGIS PTGS1 PTGS2 PTK2 PTK2B PTK6 PTK7 PTPN11 PTPN2 PTPN21 PTPN6 PTPRB PTPRC

Column: ccr-23-0372_supplemental_table_1_suppst1.xlsx-Suppl_Table_1-Unnamed_31
Genes (39): PTPRD PTPRF PTPRG PTPRJ PTPRK PTPRM PTPRQ PTPRR PTPRT PTTG1 RAB23 RAB25 RABEP1 RAC1 RAC2 RAD21 RAD50 RAD51 RAD51AP1 RAD51B RAD51C RAD51D RAD52 RAD54B RAD54L RAF1 RAP1GDS1 RARA RARB RARG RASA1 RB1 RBM10 RBM14 RBM15 RBMX RBMXL1 RBMXL2 RBPJ

Column: ccr-23-0372_supplemental_table_1_suppst1.xlsx-Suppl_Table_1-Unnamed_32
Genes (40): REC8 RECQL4 REL RELA RELB RET RHEB RHOA RHOB RHOH RHOT1 RICTOR RIPK1 RIPK2 RIPK3 RIPK4 RIT1 RNF213 RNF40 RNF43 ROBO2 ROCK1 ROCK2 ROR1 ROR2 ROS1 RPA1 RPL5 RPN1 RPS6KB1 RPS6KB2 RPTOR RRM1 RSPO2 RSPO3 RUNX1 RUNX1T1 RUNX2 RUNX3 RUVBL1

Column: ccr-23-0372_supplemental_table_1_suppst1.xlsx-Suppl_Table_1-Unnamed_33
Genes (39): KMT5A RXRA RYK RYR1 RYR2 SAMD9 SAV1 SBDS SCN5A SDHA SDHAF2 SDHB SDHC SDHD SET SETBP1 SETD1A SETD1B SETD2 SETD3 SETD4 SETD5 SETD6 SETD7 SETD9 SETDB1 SETDB2 SETMAR SF1 SF3A1 SF3B1 SFPQ SFRP1 SGK1 SGO1 SGO2 SH2D1A SH3GL1 SHB

Column: ccr-23-0372_supplemental_table_1_suppst1.xlsx-Suppl_Table_1-Unnamed_34
Genes (38): SHC1 SHC2 SHC4 SHH SHOC2 SKI SKIL SKOR1 SKP2 SLC15A2 SLC19A1 SLC22A1 SLC22A2 SLC22A3 SLC22A6 SLC26A3 SLC47A1 SLC47A2 SLC6A3 SLC6A4 SLCO1A2 SLCO1B1 SLCO1B3 SLCO2B1 SLIT2 SLX4 SMAD1 SMAD2 SMAD3 SMAD4 SMAD5 SMAD6 SMAD7 SMAD9 SMARCA1 SMARCA2 SMARCA4 SMARCA5

Column: ccr-23-0372_supplemental_table_1_suppst1.xlsx-Suppl_Table_1-Unnamed_35
Genes (37): SMARCB1 SMARCC1 SMARCD1 SMARCD3 SMARCE1 SMC1A SMC1B SMC2 SMC3 SMC4 SMC5 SMC6 SMCHD1 SMO SMURF1 SMURF2 SMYD1 SMYD2 SMYD3 SMYD4 SMYD5 SOCS1 SOS1 SOS2 SOX10 SOX17 SOX2 SOX21 SOX3 SOX9 SP100 SP110 SP140 SP140L SP3 SPDEF SPEN

Column: ccr-23-0372_supplemental_table_1_suppst1.xlsx-Suppl_Table_1-Unnamed_36
Genes (40): SPI1 SPIB SPIC SPOP SPOPL SPRED1 SPRED2 SPRED3 SPRY2 SPRY3 SRC SRGAP3 SRMS SRSF2 SS18 SS18L1 SSTR1 SSTR2 SSTR3 SSTR4 SSTR5 SSX1 SSX2 SSX3 SSX4 STAG1 STAG2 STARD3 STAT1 STAT2 STAT3 STAT4 STAT5A STAT5B STAT6 STK11 STK3 STK36 STK4 WHR1

Column: ccr-23-0372_supplemental_table_1_suppst1.xlsx-Suppl_Table_1-Unnamed_37
Genes (39): ELOC KMT5B KMT5C STYK1 SUFU SULT1A1 SUV39H1 SUV39H2 SUZ12 SYK SYNE1 TAF1 TAF15 TAF1L TAL1 TAL2 TAOK1 TAOK2 TAOK3 TBC1D12 TBL1X TBP TBX18 TBX2 TBX22 TBX3 TBXAS1 TCF12 TCF3 TCF4 TCF7 TCF7L1 TCF7L2 TCL1A TCL1B TEAD1 TEAD2 TEAD3 TEAD4

Column: ccr-23-0372_supplemental_table_1_suppst1.xlsx-Suppl_Table_1-Unnamed_38
Genes (38): TEC TEF TEK TERF1 TERT TET2 TET3 TFE3 TFEB TFEC TFG TGFA TGFB1 TGFB2 TGFBR1 TGFBR2 THPO TIE1 TINF2 TLK1 TLK2 TLR1 TLR10 TLR2 TLR4 TLR5 TLR6 TLR7 TLR8 TLR9 TLX1 TLX2 TLX3 TMC6 TMC8 TMEM127 TMEM43 TMPRSS2

Column: ccr-23-0372_supplemental_table_1_suppst1.xlsx-Suppl_Table_1-Unnamed_39
Genes (39): IFT54 TNFAIP3 TNFRSF14 TNFRSF17 TNK1 TNK2 TNKS TNKS2 TNNI3 TNNT2 TOP1 TOP2A TOP2B TP53 TP53BP1 TP63 TPM1 TPMT TPTE2 TRAF1 TRAF2 TRAF3 TRAF3IP2 TRAF3IP3 TRAF6 TRAF7 TRIB1 TRIB2 TRIB3 TRIM24 TRIM28 TRIM33 TRIM66 TRIO TRRAP TSC1 TSC2 TSHR TSHZ3

Column: ccr-23-0372_supplemental_table_1_suppst1.xlsx-Suppl_Table_1-Unnamed_40
Genes (36): NSD2 TWIST1 TWIST2 TXK TYK2 TYRO3 U2AF1 U2AF2 UBE2D2 UBE2D3 UBE2D4 UBE4A UGT1A1 UGT1A4 UHRF1 UHRF2 USB1 USP9X USP9Y UTY VAV1 VAV3 VDR VEGFA VEGFB VEGFC VGLL1 VGLL2 VGLL3 VGLL4 VHL VHLL VKORC1 VTCN1 WAS WASL

Column: ccr-23-0372_supplemental_table_1_suppst1.xlsx-Suppl_Table_1-Unnamed_41
Genes (40): CCN4 NSD3 WIF1 WNK1 WNK2 WNK3 WNK4 WNT1 WNT10A WNT10B WNT11 WNT16 WNT2 WNT2B WNT3 WNT3A WNT4 WNT5A WNT5B WNT6 WNT7A WNT7B WNT8A WNT8B WNT9A WNT9B WRN WT1 WWTR1 XBP1 XIAP XIRP2 XPA XPC XPO1 XRCC2 YAP1 YEATS4 YES1 YWHAB

Column: ccr-23-0372_supplemental_table_1_suppst1.xlsx-Suppl_Table_1-Unnamed_42
Genes (34): YWHAE YWHAH YWHAQ YWHAZ YY1 ZAP70 ZBTB16 ZBTB20 ZBTB33 ZBTB5 ZBTB7B ZC3H12A ZC3H12D ZC3H7B ZCCHC7 ZEB2 ZFHX3 ZMYM3 ZMYND11 ZMYND8 ZNF217 ZNF384 ZNF423 ZNF444 ZNF471 ZNF521 ZNF607 ZNF639 ZNF668 ZNF703 ZNF704 ZNF750 ZNRF3 ZRSR2

Column: ccr-23-0372_supplemental_table_5_suppst5.xlsx-Suppl_Table_5-Supplemental_Table_5_Genes_mutated_in_both_MF_and_ET_PV_PrePMF_cohorts
Genes (6): ARID2 ASXL1 CALR CBL JAK2 MPL

Column: ccr-23-0372_supplemental_table_5_suppst5.xlsx-Suppl_Table_5-Unnamed_1
Genes (6): CREBBP CTCF CUX1 DNMT3A FOXP1 KMT2C

Column: ccr-23-0372_supplemental_table_5_suppst5.xlsx-Suppl_Table_5-Unnamed_2
Genes (6): KMT2D PHIP POT1 PTPN11 SF3B1 SMC3

Column: ccr-23-0372_supplemental_table_6_suppst6.xlsx-Suppl_Table_6-Unnamed_1
Genes (8): ASXL1 ATM CALR CHEK2 MUTYH NBN TMEM127 TP53

Column: ccr-23-0372_supplemental_table_7_suppst7.xlsx-Suppl_Table_7-Supplemental_Table_7_Ras_family_genes
Genes (6): BRAF CBL CUX1 KRAS MAP2K3 MAP3K10

Column: ccr-23-0372_supplemental_table_7_suppst7.xlsx-Suppl_Table_7-Unnamed_1
Genes (6): MAP3K11 MAP3K13 MAP3K19 MAP4K4 MAPK15 MAPK3
